Paper: PMC9822106 (part 4 of 178)
Source: Rummagene, which extracts columns of genes from supplementary tables. Genes are given as human symbols even where the study used another organism, and not in the table's order.

Column: pcbi.1010761.s009.xlsx-Endo_GEMs-V232
Genes (25): PARP12, TMED8, RNF168, EXOC8, SEMA4F, JAG2, MAP1B, SCN3B, POSTN, KCTD12, ENHO, GPX2, OCEL1, PPM1F, TTN, CAMKK2, TBC1D4, CD55, CWF19L2, ACE, MYEF2, EFNA1, PRSS22, SH2D3A, HIC2

Column: pcbi.1010761.s009.xlsx-Endo_GEMs-V233
Genes (27): PAGE2, PPP1R14B, DKK3, PROSER3, RNF220, PXDN, MEF2C, IFI27, MAN2A2, DOCK9, NOTCH1, ZNF688, JMJD6, CD24, H2BC21, CCDC102B, EGR1, TNFSF14, ABHD10, THRA, TCN2, PARP12, PROB1, CLEC7A, ZNF891, COL3A1, VCAN

Column: pcbi.1010761.s009.xlsx-Endo_GEMs-V234
Genes (27): STK11, KIF21A, SOX18, CAMK2D, BACE2, SIT1, DGKH, ZBTB4, MAP1LC3A, ZNF136, TTC31, CCDC82, ANKS1B, SNRK, PLXND1, UBR1, NDRG2, SIRAL2, CFAP20, NFKBIA, NUDT17, LYL1, EIF3C, TIPE1, FTH1, KCTD12, SLC2A1

Column: pcbi.1010761.s009.xlsx-Endo_GEMs-V235
Genes (25): PIEZO1, CTC1, SERPINF1, CTBP2, SMCO4, COL1A1, COCH, GATAD2B, GIMAP6, TPM1, MMEL1, SACM1L, EGLN3, INO80D, GBP1, HES1, ZNF274, NFIB, KIAA2013, NHERF2, CAVIN1, GSN, CDA, HELZ2, LSR

Column: pcbi.1010761.s009.xlsx-Endo_GEMs-V236
Genes (27): AMFR, RPS3, NFAT5, PERP, GPALPP1, NIPAL3, CPEB4, TFCP2, ZNF682, PPP1R16B, CEACAM4, TIMP1, ARHGEF15, TRIM23, AQR, TNFRSF12A, C6orf132, NKD2, PYGO2, TMPRSS11A, B3GNT5, SIMC1, EBF1, HERC5, WDTC1, BMI1, PCDH17

Column: pcbi.1010761.s009.xlsx-Endo_GEMs-V237
Genes (27): ZNF518A, NCK2, SLC39A10, ZNF251, SH2B3, LRRC8C, TGM2, TMEM170A, GCA, PKHD1L1, RPAP1, TUG1, KBTBD8, PAXIP1, BTG1, SYNC, LASP1NB, CLEC4E, ZNF385A, BCL2L1, TIE1, SQLE, GALNT1, MIA3, SULT1B1, SEMA4F, HERC5

Column: pcbi.1010761.s009.xlsx-Endo_GEMs-V238
Genes (24): ST3GAL1, IFIT5, A2M, NDRG1, ARRDC2, LPCAT2, SLC30A7, HFE, NCOA7, GJA4, RNASE7, TNS2, DUSP22, ETS2, AFAP1L2, SLCO2B1, CCL18, CDH13, CLEC4D, MAST4, SLC18A2, CCDC80, DPEP2, CALHM2

Column: pcbi.1010761.s009.xlsx-Endo_GEMs-V239
Genes (27): MMP1, CAVIN2, CAVIN1, CATSPERG, GBP1, SYNPO, IGF2R, DENND1B, BEND7, MAP3K11, GOLGA4, ZIK1, SNCG, LIPT1, SSTR3, MRPL38, GJA1, ZBP1, LAMC1, TIMP1, DPY19L3, STRN, CDC42EP3, SDCBP2, TUBA1C, ADAMTS2, CLASRP

Column: pcbi.1010761.s009.xlsx-Endo_GEMs-V240
Genes (26): MAGT1, ATP9B, FNDC3B, PNPLA2, TGFBR3, MMP2, CPEB3, TMEM71, CISH, PCNX2, NNMT, GSE1, ADA2, GATA2, S100A16, SNX20, NBN, DPP8, S1PR1, ZNF567, VWA1, NFATC2IP, IL32, ZNF510, CMIP, DOCK9

Column: pcbi.1010761.s009.xlsx-Endo_GEMs-V241
Genes (25): PTGDR, CRKL, GMCL1, DUSP6, DTX3L, GREM1, PLCG2, PGM2L1, KAT7, CSNK2A2, PDE7A, HSPB1, ACAP3, C18orf32, MYEF2, LAMP3, GNB4, SNED1, ARK2C, CYSRT1, GAK, RNF130, CTSZ, GATA2, FBXO41

Column: pcbi.1010761.s009.xlsx-Endo_GEMs-V242
Genes (26): POSTN, USP22, FN1, TTLL3, PTPRE, VILL, SOX18, KLF4, HDAC10, SCAMP1, IL32, TMEM170A, SLC2A3, HEATR1, CSKMT, DUSP4, FOXO1, ASRGL1, PNPLA8, CD93, CFB, TMEM245, NQO1, JAML, PRRT2, RPS6KB1

Column: pcbi.1010761.s009.xlsx-Endo_GEMs-V243
Genes (25): FOXO1, RXRB, NR2C1, ITM2C, SGK1, GAPDH, CKAP2, ASGR1, BRICD5, PERP, INPP4B, JSRP1, GAS1, MYLIP, DKK3, IL13RA1, GRK5, TTC21B, ESM1, PRXL2A, ADGRG3, PTGDS, ZNF282, C3, COL6A2

Column: pcbi.1010761.s009.xlsx-Endo_GEMs-V244
Genes (25): ARID2, STX11, EMB, MARCKS, TMEM62, PRDX1, PHLDA2, TNFSF4, TM4SF18, EDN1, CAV2, LIPA, FRY, RASGRP3, SQLE, UBE2C, MAP3K8, USP10, EMCN, PPP1R12C, PLEKHG3, TGM2, COL3A1, PARP10, TLE1

Column: pcbi.1010761.s009.xlsx-Endo_GEMs-V245
Genes (24): TLNRD1, ARID3B, TMEM120A, SLC36A1, CAV2, RRAGB, C15orf40, AKR1C1, ADAMTS6, METRNL, CUL5, LILRA6, LRRC7, DCP1A, SOX17, POLR2A, SETX, RUFY1, FHIP2A, WFDC1, SLC35E2B, ZEB1, AP4S1, PDGFA

Column: pcbi.1010761.s009.xlsx-Endo_GEMs-V246
Genes (25): DENND10, DENND1A, PNPLA2, CD40, POGLUT1, THBS1, EFNA1, YY2, DMXL2, CERT1, ZNF280D, ZNF236, SELENOP, RHOJ, H6PD, HDAC7, GLCCI1, MIS18BP1, TMEM191B, B3GALT4, SCN9A, PLOD2, CTSS, XBP1, NINL

Column: pcbi.1010761.s009.xlsx-Endo_GEMs-V247
Genes (25): GLUL, GATD3, CLDN11, PLXDC1, S100A14, PRKD3, FOS, INHBA, FAP, CD248, PPP1R35, NFATC2IP, ENO2, ACP3, RASSF3, POLR1F, MAP4K2, LAMB2, SH2D2A, ZNF721, CTTN, KCNJ8, SMOX, VPS8, PPP1R14B

Column: pcbi.1010761.s009.xlsx-Endo_GEMs-V248
Genes (23): TMEM204, CDS2, THBS1, TCN2, FHL1, DGKH, KLK5, AP4B1, BLOC1S6, FOXK2, PLIN2, CD36, FBLN2, SCML4, DYNC2I1, MEF2C, MFAP2, ACTC1, CRLF3, SOCS5, KLHDC1, ST3GAL1, BTG2

Column: pcbi.1010761.s009.xlsx-Endo_GEMs-V249
Genes (23): PF4, TMEM273, RBSN, SPIDR, MOAP1, RLF, NSMAF, ENG, TNFRSF17, ASGR1, SPRR2A, NRP1, ZNF296, FSTL1, IL3RA, PRKCH, TCOF1, PYGL, ARHGAP12, STAT5A, FBXO41, MIDN, CSGALNACT1

Column: pcbi.1010761.s009.xlsx-Endo_GEMs-V250
Genes (26): NBR1, TARBP1, SIGLEC7, ATXN2, ADA, S1PR1, PDE9A, SELENOM, MYH11, ITIH5, SWAP70, GARRE1, MESP1, TAF4, RNF103, LDB2, MFAP4, ZNF524, DNAJC27, GADD45B, ZNF382, BCL2L1, LGMN, POLK, ZNF773, TSHZ1

Column: pcbi.1010761.s009.xlsx-Endo_GEMs-V251
Genes (26): THRA, LGALS1, PCED1B, GNS, FLT1, LIMA1, TNFRSF4, APOBR, NTHL1, SVIL, TRERF1, EFNA1, HHEX, THBS2, SLF1, ZNF302, LRRC17, EPS15L1, TNFSF15, DENND4A, SORBS2, CREM, NEFL, ENDOV, SIMC1, HOXD8

Column: pcbi.1010761.s009.xlsx-Endo_GEMs-V252
Genes (27): KLF7, FHIP2A, AKR1B10, ZNF256, ASRGL1, ARIH1, RPS3A, NCOA7, FMR1, GIMAP6, CD9, CCL2, MDK, WDR82, STRBP, TUT7, THBS2, COL13A1, ICOSLG, TNXB, ASAP1, DUSP23, ZNF273, CCDC50, CPD, PCDH17, TENT2

Column: pcbi.1010761.s009.xlsx-Endo_GEMs-V253
Genes (26): NDRG2, TNFRSF13C, AKT2, CNTRL, ITM2C, FAM193B, LAMP5, TCF7L2, CCL5, RNASE6, ITGA9, CD8B, CLCN6, ANKRD28, SHC1, ZBTB20, GADD45B, ZNF626, NUP107, CDH5, LAIR1, NHERF2, SFRP1, COQ10A, CATSPERG, PRPS1

Column: pcbi.1010761.s009.xlsx-Endo_GEMs-V254
Genes (26): CREM, SOCS3, PFN2, DENND5A, ZNF605, STK36, IL32, HSPA1B, ESR2, CFH, CD40, FN1, BTG1, WDFY3, RHOB, DPYSL2, SCAF8, WDR44, FBLN1, SP1, GRAP, GATA3, ICE2, CEP57, PRSS23, PIK3CD

Column: pcbi.1010761.s009.xlsx-Endo_GEMs-V255
Genes (25): SPTBN1, TUBB2B, KLHL3, PGM2L1, LAMA3, RFESD, RBM41, FAM228B, FLT4, AGER, IL2RA, CRIP2, ZNF320, SLCO3A1, TMUB2, MMRN2, IL7R, SSBP2, MCM9, GABARAPL1, SUSD6, PANK2, SF3B3, ZNF699, PDE6B

Column: pcbi.1010761.s009.xlsx-Endo_GEMs-V256
Genes (26): PDE2A, PXN, ANKRD36B, ZNF626, FAM76A, NFYA, MSMP, SEMA6A, SUMO4, GPM6B, KRT17, GLT1D1, MEF2A, ORAI2, H2AZ1, INAFM1, ZNF407, OTUD7B, TRPS1, CXXC5, H2BC11, CCL4L2, S100A16, NFIB, JUP, GNGT2

Column: pcbi.1010761.s009.xlsx-Endo_GEMs-V257
Genes (27): PSAP, ZNF800, FBXO21, SEL1L3, BNIP3L, RND3, KIF21B, SOCS1, RCSD1, CALD1, LMBRD2, STK24, MEF2C, PHF7, EPHX2, GPAT3, SRPX, IGFBP2, MAP1B, SVIL, CDK1, FOSL2, RGS5, FEM1B, MTMR10, CEBPB, FRMD8

Column: pcbi.1010761.s009.xlsx-Endo_GEMs-V258
Genes (29): CAVIN1, ITFG2, SEZ6, PPFIBP1, ITGA10, TYMS, ADGRG5, PLXDC1, PRCP, WHAMM, SRPX, BCAM, CORO7, TIGD7, LMTK2, CHERP, CBLB, CHD8, TSC22D1, FANK1, RPL3, TAF1, FBXO32, AEBP1, GOLPH3, HBEGF, PLK2, ATXN3, GTF2B

Column: pcbi.1010761.s009.xlsx-Endo_GEMs-V259
Genes (26): APOD, RPS29, SELENOP, FRMD4B, SLX1A, CKLF, ERCC5, NPEPL1, TMEM245, HHEX, LGALS7, TLR5, SLA, UBA1, CDK5R1, GPAT4, TMEM127, TNRC6A, SAMD9, PLCE1, GPX1, FHOD1, NUAK2, WDR11, ZNF561, DMKN

Column: pcbi.1010761.s009.xlsx-Endo_GEMs-V260
Genes (27): FILIP1L, CDK11A, ZBTB20, ITIH5, MAML2, PDGFRL, ADGRE2, MAN2A1, TRIM66, GGT1, RELL2, CRYZL1, SUN1, R3HDM2, ASB8, F2RL3, LLGL2, HILPDA, DLC1, HGSNAT, ARRDC2, CDH23, NBL1, STRIP1, ZFAND4, HPSE, SLC38A10

Column: pcbi.1010761.s009.xlsx-Endo_GEMs-V261
Genes (22): ADM, DUSP5, PXDN, SELENON, ZNF668, MLH3, NXF1, HUWE1, DMKN, PIEZO1, HOXD8, SIGLEC7, RHOJ, TAMALIN, DPY19L3, PLB1, S100A13, CCRL2, NEIL2, F8, PER1, CCR4

Column: pcbi.1010761.s009.xlsx-Endo_GEMs-V262
Genes (22): ERO1B, LMO2, TUBB2B, PPP1R21, AKAP5, AP1S2, TMEM45A, SPINK6, ADIRF, ZNF33A, KDM5C, MMP12, CYP3A5, SHC1, HMGB2, CEMIP2, RRAGD, TAF4, CPEB4, ACTA1, VHL, CALCRL

Column: pcbi.1010761.s009.xlsx-Endo_GEMs-V263
Genes (23): MATN2, FAM110A, ING1, EFR3A, CIDEB, P2RX7, SIRPA, RFNG, CALCRL, STX12, BDP1, RAB13, CLCA2, ITGB2, SMARCD3, ZNF638, F2R, COL1A1, ELN, EMILIN1, TNFRSF17, DHFR2, NCK2

Column: pcbi.1010761.s009.xlsx-Endo_GEMs-V264
Genes (26): MGLL, ASGR1, CMTM8, ARHGEF9, B4GALT5, ATXN7L2, MIB1, ZGLP1, ABL2, PRKD3, JUNB, GRB10, ACACB, SDC1, SLC16A7, RPA1, STK11, SUN1, PPP2R5A, CCNA2, CD55, SELENON, RCN3, FGR, RDH11, TPRG1

Column: pcbi.1010761.s009.xlsx-Endo_GEMs-V265
Genes (25): AP1S2, LOXL1, SAMD9, BLVRB, KANK3, RPL3, PTAFR, ADM5, CYSRT1, C11orf96, ANGPT2, BORCS6, ASAP1, SMAD5, STAC3, CWF19L2, CENPV, CTSO, ADGRE1, ALPK1, ATAD2B, EED, SERTAD3, KIAA1143, MICAL2

Column: pcbi.1010761.s009.xlsx-Endo_GEMs-V266
Genes (25): LIPT2, F8A3, NEFL, C2orf69, ZNF548, AHI1, MSI2, AP2B1, NBPF3, TRAFD1, CASC3, ITGA6, ROBO4, KDM6A, MAN2B2, SMARCD3, SETBP1, GNA15, SLF2, TNFRSF11B, CLEC12A, PEX6, NFIB, EDNRB, CDH5

Column: pcbi.1010761.s009.xlsx-Endo_GEMs-V267
Genes (26): ABLIM1, STRN4, POLD4, SNAP47, CKLF, ZNF211, NIPBL, METAP1D, LGALS7, GNPAT, PGAP1, SERPINH1, FAM25A, TNFSF10, EXTL3, MT1F, PTPRE, FXYD3, BCO2, EDNRB, TMEM100, NBPF3, GEM, NOSTRIN, PDLIM3, TIMP2

Column: pcbi.1010761.s009.xlsx-Endo_GEMs-V268
Genes (27): CMKLR1, SNTB2, LETMD1, PFN2, CSTF2T, AHCYL2, MSC, VPS13A, CUL4A, RNF122, GALNT1, PXDN, NUMA1, NQO1, S100A11, HLX, PLVAP, ZNF484, RPL3, SSH1, TNC, NPLOC4, CYBRD1, CGRRF1, RPGR, MAP3K11, HGSNAT

Column: pcbi.1010761.s009.xlsx-Endo_GEMs-V269
Genes (27): LAMB1, NAAA, ATP1B3, PLIN2, CNFN, SLC16A13, VEZF1, HOOK3, CA2, CALHM6, PPP1R10, BHLHE40, WDR37, CASP2, FCAR, PHLDA1, CAMTA2, D2HGDH, GRN, CDH5, COX4I2, NOTCH3, POM121C, HDAC7, CDS2, PACS1, ALG13

Column: pcbi.1010761.s009.xlsx-Endo_GEMs-V270
Genes (26): KRT6A, MCM3, OTUD1, ATP2B1, CD59, SRF, ACTN1, SLFN12L, WDR26, ATXN7, POLG, SSBP3, TIE1, RLF, NOD2, RPL7, GPR68, ORC4, STAU2, YY1AP1, MIA2, VPS39, YJEFN3, PIEZO2, CPNE2, TOB1

Column: pcbi.1010761.s009.xlsx-Endo_GEMs-V271
Genes (25): RIPOR2, FLCN, ZNF784, SLC38A10, SYK, THAP5, MATN3, GNPAT, TMEM204, RAB1B, CRADD, PLEKHA1, SLC25A45, WASHC4, ZNF382, NPW, GATAD2A, CARF, FRMD4B, SETD2, DCAF8, PTPRB, STMN1, POLK, NLRP1

Column: pcbi.1010761.s009.xlsx-Endo_GEMs-V272
Genes (24): AKR1B10, SLC20A1, IRAG2, NFATC1, TMEM116, SEL1L3, YPEL2, EMP1, MTMR9, MARCKSL1, RAI14, SLC4A7, FAM53C, STN1, BRD3, TCEANC, LYG2, SOCS7, KDM5D, ARHGAP18, EFHC1, FRZB, SETD4, CKS2

Column: pcbi.1010761.s009.xlsx-Endo_GEMs-V273
Genes (24): ERMP1, MARCKSL1, TBX1, TXNRD1, HSF4, GUCY1A1, FUCA1, FIBIN, PDPK1, SLC22A15, PAN3, ITGA5, AXIN1, KCTD20, SOS2, CDKN1A, RASGRP1, RIGI, ZNF577, PLAT, THBD, GIMAP6, MYO6, YTHDF3

Column: pcbi.1010761.s009.xlsx-Endo_GEMs-V274
Genes (24): SIK3, NCF1, NBL1, RHOJ, NPEPPS, SPRY1, PLCL2, TOX, ALOX5, TNRC6C, DERL3, SIRAL2, KIF2A, ZFYVE16, FCRL3, NHERF2, TGFA, USP53, PLEKHO2, SCAF4, CTSL, ASF1A, TTYH3, ZKSCAN2

Column: pcbi.1010761.s009.xlsx-Endo_GEMs-V275
Genes (24): RAI14, DFFB, NXF1, SMAD1, PTPN12, KIF13A, ZNF551, EBF1, H2BC15, PCGF3, CAPN15, DUSP14, SH3BP2, VCAN, FOXO3, ZNF587, PLAGL2, ZNF765, KRT14, SLC2A3, SPINK6, GNLY, TRIOBP, BEX3

Column: pcbi.1010761.s009.xlsx-Endo_GEMs-V276
Genes (25): NF1, DKK3, HSPH1, SETDB1, ZBTB21, SERPINF1, SPNS2, ZNF786, DGAT2, PIGM, IL6ST, TK2, PTTG1, KBTBD3, KRT6A, ZNF615, NFIL3, HTT, CCL20, FMNL3, MEF2C, AMIGO2, MAOB, NPDC1, VPS13C

Column: pcbi.1010761.s009.xlsx-Endo_GEMs-V277
Genes (24): RARRES2, KLC1, ZNF654, RXRA, OMD, CKB, CTTN, DCUN1D1, NOMO1, TUBE1, TBCD, TGFBRAP1, CSNK1G3, KIF2A, PPWD1, ZNF284, IRF2BP2, NRP2, HBEGF, CALCRL, RNF138, FKBP11, VPS13C, NFKB1

Column: pcbi.1010761.s009.xlsx-Endo_GEMs-V278
Genes (26): COL5A1, FN1, MIDN, VRK3, TRIM23, SFXN3, RNF146, MOAP1, ACKR3, HEXIM1, SACM1L, SEC24D, ZDHHC17, SCGB1A1, EEIG1, INKA2, CALCOCO1, LHPP, TMF1, CCN2, RP2, H3C10, ZNF397, EXOG, CTSK, GDF10

Column: pcbi.1010761.s009.xlsx-Endo_GEMs-V279
Genes (25): MOB1B, ZNF800, FBXO38, CRIM1, LY6K, ABHD13, KIAA0040, GAS6, TFRC, PCDH9, TNFRSF18, ATXN3, TMEM45A, ACTC1, EMILIN1, SIRAL2, TAF6L, IFIT1, MYBL2, HGS, ALPK1, BKGD, EGLN3, CWF19L2, HERC2

Column: pcbi.1010761.s009.xlsx-Endo_GEMs-V280
Genes (28): MAP3K12, PSTPIP2, PM20D2, ANXA3, LFNG, KLF11, SEC23A, ASGR1, SLC36A1, TSC2, PREPL, OLFML2B, TUBA1B, SOBP, SYTL2, EPHA1, MIDN, ZNF385D, CAV2, TXN, ETV1, TMEM40, MEX3C, S100A13, DMAC2L, MYCT1, F2RL3, CCDC80

Column: pcbi.1010761.s009.xlsx-Endo_GEMs-V281
Genes (28): PRR4, SERF1A, ABHD17A, ZBTB41, HEG1, COMP, HECA, TPM1, ZNF813, TM7SF2, ZNF587B, TBC1D9, PRR14L, VCAM1, RGS5, RAB31, ID4, UFL1, ARHGEF40, IL21R, SOX18, PPM1K, BCL2A1, JSRP1, RELN, YPEL2, NT5C2, GSTM3

Column: pcbi.1010761.s009.xlsx-Endo_GEMs-V282
Genes (26): TIMP3, F2R, ADAM17, VIRMA, UBE2S, P2RX7, ZBTB10, MMD, KRT16, NOMO1, PRKCQ, KIF21B, DENND2C, PXK, AMT, CTSL, HGS, ELL2, NR5A2, HOXB2, KIAA0040, ARHGEF37, ZNF287, LAMC1, ZNF595, ENG

Column: pcbi.1010761.s009.xlsx-Endo_GEMs-V283
Genes (27): DAB2, TMEM120B, SLC38A12, FILIP1L, GADD45B, GASK1B, CNFN, FRAT2, CABP4, ADIRF, VSTM1, NHERF2, PURA, TSLIG3B, LAMC2, CTSV, DDIT4, DSC2, TMPRSS11A, ZNF692, BRD1, TIMP3, ANKRD55, DST, POLR2A, RPS27, GCHFR

Column: pcbi.1010761.s009.xlsx-Endo_GEMs-V284
Genes (26): RCAN2, RPS29, LYL1, CES1, GATA2, MCTP1, PPP6R3, VIM, ADAT2, CCDC186, CDH23, SCO2, KRT86, CDH6, PGLYRP2, RBM12B, WFDC1, FNDC3B, LENG8, ANPEP, GATD3, ZNF586, FABP5, WDR27, KLF4, LAIR1

Column: pcbi.1010761.s009.xlsx-Endo_GEMs-V285
Genes (26): MYADM, IFIT3, JAG1, SERPINB8, SPHK1, GSAP, LPAR6, FCGR2A, CNTNAP3B, THBS1, MCM9, NNMT, ARL4A, OLFML3, RALGAPB, KLRG1, TMEM65, MKNK2, PTMA, TMF1, SLC25A35, MAPK11, PTGER2, ITIH5, PIK3R1, DAB2

Column: pcbi.1010761.s009.xlsx-Endo_GEMs-V286
Genes (24): CCPG1, MBOAT7, SERPING1, NOTCH4, C11orf21, MINDY2, FPR2, HIPK3, SOS2, RALGAPA1, MCTP2, ZNF354B, SSBP3, SLCO4A1, TPPP3, ARIH2, HACD4, LYPD3, ANGPT2, CD200, DUOX2, ETV1, NBL1, PDLIM3

Column: pcbi.1010761.s009.xlsx-Endo_GEMs-V287
Genes (27): ZNF468, GNB4, RORA, NR4A1, PPFIBP1, PALM, ZDHHC17, APMAP, TUBGCP5, PCID2, ZSCAN18, NBPF12, ZNF644, TRMO, CSF2RA, RAB11FIP4, EPB42, PPP6R1, TRAF5, GADD45G, FAP, SOSTDC1, NSG1, PTP4A3, ENO2, MGRN1, JDP2

Column: pcbi.1010761.s009.xlsx-Endo_GEMs-V288
Genes (27): NCBP3, ZNF467, CCL3L3, DOP1A, CTSV, HTRA1, RGS16, PDGFRB, B3GNT5, NSG1, SNAPC1, DYRK1B, CRCP, PEAR1, PYGL, XPO4, VAMP1, S100A2, NBPF3, CCDC82, IER3, CEMIP2, RRP12, CASP10, COX7A1, ZNF573, RIPOR2

Column: pcbi.1010761.s009.xlsx-Endo_GEMs-V289
Genes (24): PHTF2, ZNF467, ZNF600, SETD7, TM4SF1, SCN3B, DAB2, HAMP, LRRC26, RANGRF, CD81, VEZF1, KRT19, TTYH3, CLASP2, CADM1, DTNBP1, TMEM191B, GPR68, FUCA1, CDC42EP3, SPEF2, EMILIN1, YY2

Column: pcbi.1010761.s009.xlsx-Endo_GEMs-V290
Genes (25): ZNFX1, RNPC3, CHMP6, SLC14A1, LAMP5, RGS16, HOXD8, HAMP, ADGRG3, PABPC3, FHL3, TNIK, C6orf136, NIBAN2, UBAP1L, S100A6, CPPED1, SULF1, ZFYVE27, DOCK2, GPR132, RAB20, THSD1, RAB31, RFTN1

Column: pcbi.1010761.s009.xlsx-Endo_GEMs-V291
Genes (23): GPR171, MYO5A, TMEM140, CYB5R5, METRNL, ALDH1A1, MTG1, PLXND1, CYB5R1, EPHX2, CYTL1, SNTB2, THEM4, ATP2B1, CAMTA2, SLF2, THY1, PMP22, CACUL1, EML3, SCIMP, ZNF564, SPRY1

Column: pcbi.1010761.s009.xlsx-Endo_GEMs-V292
Genes (25): RIMKLB, SAMD10, BLTP1, MCAM, SELL, FYRD1, RAMP2, VMO1, UBR4, CEP290, NPLOC4, ACTA2, DPT, SPEF2, CCR7, ORC4, CCPG1, NPRL2, SOX4, SEC16A, SMAGP, ZNF410, TRIQK, AKT2, IP6K1

Column: pcbi.1010761.s009.xlsx-Endo_GEMs-V293
Genes (24): PTGES, ALOX5AP, HGS, TNFRSF4, FCRL5, LAMP3, FHL1, ZNF184, PMEPA1, TAS2R14, PREX1, CHD7, RNF168, MMEL1, AGAP4, CSF3R, ABCA7, EHMT1, COP1, KRT7, PTX3, ERO1A, POLK, CHMP6

Column: pcbi.1010761.s009.xlsx-Endo_GEMs-V294
Genes (27): RUBCN, TPM1, EME2, FAM174B, FCRL5, MAP1LC3A, ATG2B, EMB, PRKAG2, RHOB, SLFN13, H2AC8, RDH5, PIK3CB, SIN3B, EPHA4, PHACTR4, SHROOM1, RASGRP3, NUMA1, ABI3, CAV1, RRAS2, ACTB, TTF1, FBXO11, FGF7

Column: pcbi.1010761.s009.xlsx-Endo_GEMs-V295
Genes (26): ELMO2, ADIRF, SERPINB3, APMAP, OSGEPL1, C3orf38, MTUS1, GM2A, SLC6A16, FCRL5, NAA30, PRRC2A, FEM1C, CD69, TMEM245, IGFLR1, YJEFN3, LTN1, COL5A1, LEPR, LMCD1, KIAA0930, STIM2, MRC1, ZNF287, WDR11

Column: pcbi.1010761.s009.xlsx-Endo_GEMs-V296
Genes (25): CTSO, GADD45A, ZNF287, TMEM176A, DNHD1, TTC38, BMF, RAB11FIP1, KLF8, MEF2D, SNCG, TRERF1, DNAJC13, CDKN1A, ACP5, TNFRSF4, PILRB, NOTCH4, UBE4A, PPFIA1, HTRA1, FCRL5, CST3, MDFIC, SLC4A7

Column: pcbi.1010761.s009.xlsx-Endo_GEMs-V297
Genes (25): DOCK9, MXRA8, FCRL5, EHBP1L1, TTC16, CAMK1, SLC31A2, ZFYVE28, TBC1D2B, HOXB4, ACVRL1, S100B, C11orf21, BNIP3, IGFBP7, SAT1, RIN2, EFEMP1, BGN, TRAF6, CYB5D1, ZNF761, PHLDA1, ARL4A, MRPS31

Column: pcbi.1010761.s009.xlsx-Endo_GEMs-V298
Genes (25): SOCS2, SNX29, ARMH1, EFNA5, FCRL5, SYS1, SNX14, RPUSD2, ARID1B, TAOK2, STC2, IKBKE, ITFG1, WASHC4, ZNF16, ETFBKMT, SLC25A37, ATXN7L2, CXCL16, KLF8, ENG, IFITM3, SERPINB13, KAT6A, SOD2

Column: pcbi.1010761.s009.xlsx-Endo_GEMs-V299
Genes (27): MAP4K2, CBFA2T3, CLMB, DKK3, CXorf38, CD163, TNFRSF25, FBLN7, SYP, NSUN6, PLXNB2, ST6GALNAC3, B3GAT2, KLHDC4, NEO1, PIK3CA, MEOX1, MTRFR, YY2, SLC6A14, HDIP1, DMTF1, FCRL5, THUMPD1, MYL9, TAF1C, RANBP10

Column: pcbi.1010761.s009.xlsx-Endo_GEMs-V300
Genes (26): PDPN, CD180, SERPINB13, NCDN, CD79A, MAPK11, JAG2, TRMT10C, ZBTB25, CYP27A1, ALDOC, RPS3A, MGP, TNC, SOCS2, ELMO2, AMIGO2, APOOL, HOXD9, RUFY2, ROBO4, UBE3D, URI1, ZNFX1, MGRN1, ZMYND11

Column: pcbi.1010761.s009.xlsx-Endo_GEMs-V301
Genes (26): SYT5, POLH, ARIH2, CSRP2, GNG2, F2RL3, RCAN1, APOE, AKAP12, MYO1F, SNCA, NEFL, RESF1, PDLIM1, WIPF2, VIM, ADAM17, PPP1R35, FABP5, AGFG1, NAF1, TNFRSF12A, KYAT1, BRD3, NOTCH1, FILIP1

Column: pcbi.1010761.s009.xlsx-Endo_GEMs-V302
Genes (26): STRN3, XRN1, POMT1, LAIR1, DDI2, JUP, S1PR1, ZNF606, NEU1, MCM7, GMPR, TMEM143, ZNF793, DHX58, PTPN12, MBD2, TNXB, SETD5, PRRC2B, LRRC8B, CLIC5, DCAF15, HOXB4, FHIP1B, CADM1, KLF4

Column: pcbi.1010761.s009.xlsx-Endo_GEMs-V303
Genes (24): FAABTP, IER3, NR2F2, BCL6, RALGPS2, HSPG2, ARID1A, SULT1C4, CLSTN1, STEAP1, SYTL3, MAP1LC3A, ZNF292, UBN2, HEATR3, NREP, NDE1, AMFR, TLR4, NF1, DAAM1, ZNF451, SERPINH1, USP7

Column: pcbi.1010761.s009.xlsx-Endo_GEMs-V304
Genes (26): SEC24A, PITPNC1, CTSS, TNFAIP2, DDX3Y, FST, TUBB4B, CXCL3, RHCG, C1QA, SNX10, AP1M1, PGBD2, CXCL6, TMEM181, SNX30, MMP3, SFXN3, CNOT9, EXTL3, LOXL1, RUNX1T1, STXBP6, CD96, SKI, SP140L

Column: pcbi.1010761.s009.xlsx-Endo_GEMs-V305
Genes (26): DYNC1LI2, GLT1D1, MON2, CTSB, XPA, MCM3, GFOD1, ZNF350, PGLYRP2, DHX8, CEBPA, CGAS, UNK, ABHD5, HOXD9, ABCD4, TNFAIP2, KLHL21, ALDH5A1, HERC5, FOSL2, AZI2, DAPK1, S100A7, PTHLH, UXS1

Column: pcbi.1010761.s009.xlsx-Endo_GEMs-V306
Genes (22): ARMCX3, MFHAS1, NOL4L, TAOK1, C1R, MTMR10, MLLT11, STAG3, BDKRB2, APOBR, PHLDA1, LY96, CRADD, RTP4, WFDC2, MDFIC, ARPIN, PPWD1, ELN, FBXO34, EDNRB, H4C16

Column: pcbi.1010761.s009.xlsx-Endo_GEMs-V307
Genes (28): KDM7A, SLC16A6, GADD45B, SRGAP3, SRGAP2, TEPSIN, SIGLEC10, MYCT1, NFATC2IP, TIPE1, SLCO2B1, SMG6, SLC6A14, UBE2G2, AFF3, STMN1, PTPRG, SERP2, CCNYL1, ST6GALNAC3, LPGAT1, EML2, GATAD2A, MEF2A, SPIDR, APOL1, SEC23A, ASGR1

Column: pcbi.1010761.s009.xlsx-Endo_GEMs-V308
Genes (27): CCDC184, SLC24A1, H3-5, TRIOBP, CH25H, CKS2, CTHRC1, ELL, SEC31B, VCPKMT, TLE1, ZNF316, NLRX1, RUBCNL, KDR, ZNF224, MLLT3, PDE2A, ARHGAP35, ATP11A, HERC1, PMP22, DHX37, RPS3, HASPIN, TSLIG2, CXXC1

Column: pcbi.1010761.s009.xlsx-Endo_GEMs-V309
Genes (24): UBR4, NUP58, GBP3, KPNA6, HERC2, COL12A1, ADAMTS1, ZNF14, CD1A, TSPAN5, ARMC5, CCDC71L, NLRP1, GRB10, PDLIM5, THADA, NAB1, ATP13A3, RANBP2, NAA25, FRMD4B, GDPGP1, ASF1A, GSN

Column: pcbi.1010761.s009.xlsx-Endo_GEMs-V310
Genes (26): LMO7, SSBP2, DPEP2, AK9, MAP7D3, POU2F1, RIGI, TAGLN, CIC, RAB9A, GPRASP1, KLRG1, ZSCAN9, TOP2B, HDAC7, DPF2, SNN, IL13RA1, IL6ST, DAAM1, TMEM176B, SUN1, CHI3L1, IFNG, FHL3, FICD

Column: pcbi.1010761.s009.xlsx-Endo_GEMs-V311
Genes (27): APOBEC3D, CLK2, H2BC11, WDR6, SPG11, SERTAD3, PLAG1, FBXO48, TSPAN7, ITFG1, DUSP14, EDN1, FRMD4B, APOA1, ADGRG3, ZNF780B, SLC7A11, FTL, JUP, TUBA1C, KRT14, TNFRSF12A, MAP4K2, MRI1, HCAR2, TNFSF13B, ERCC6

Column: pcbi.1010761.s009.xlsx-Endo_GEMs-V312
Genes (28): TRAPPC2, KRT18, ZNF180, IFIT5, MADD, RAB31, NFKBID, HPS1, CD3G, MAP4K5, PPP1R14A, LOXL2, RUNX3, ATP8B2, TSPAN7, CEP170, MAST4, MEF2C, ANXA3, KIF21B, MAP4K2, MIS18BP1, ALDH1A1, EMILIN2, DYSF, AK5, WWTR1, CPEB4

Column: pcbi.1010761.s009.xlsx-Endo_GEMs-V313
Genes (24): ASXL1, P4HA2, DPY19L3, CDS2, HTRA3, ELK4, GNS, ZNF316, LMO2, EBF1, GABARAPL1, DLL4, ZNF222, EPS8L1, PRRC2A, MAML1, H2BC11, LIF, STAC3, NUDT17, HELZ2, TUBB6, MSL1, GIMAP7

Column: pcbi.1010761.s009.xlsx-Endo_GEMs-V314
Genes (26): SETD1B, TM4SF18, GK, CST3, IL9R, PNPLA6, CLN8, COCH, AMPD2, FOSL2, ELMO1, SPTLC2, SDC2, ZNF26, VCPIP1, GPATCH1, CKB, TOB2, SLC2A3, CXCL14, NUAK1, SMARCA2, QSOX1, KRT80, HES1, AKR1C1

Column: pcbi.1010761.s009.xlsx-Endo_GEMs-V315
Genes (26): DUSP5, CFD, YBX3, TXNRD1, GPD1L, ARHGAP18, PPP1R10, KDR, ZKSCAN1, IL11, OLR1, LAMB1, FTL, COL4A2, PDPK1, RHOBTB3, TNNT1, MDK, TNXB, CD79B, MAGIX, D2HGDH, PDE4A, DYNC1LI2, CTSB, GJA4

Column: pcbi.1010761.s009.xlsx-Endo_GEMs-V316
Genes (25): SUN1, SGK3, MDK, PIEZO1, PLPP1, ALG12, DNASE1, GPR34, AK5, MYOM2, TNFRSF4, S100A16, CEP170, ID4, SLC25A30, CFAP410, RHOBTB3, ERCC6, PPP1R9B, S1PR1, ARMC8, RASGRP3, SPRR3, RND3, DIP2A

Column: pcbi.1010761.s009.xlsx-Endo_GEMs-V317
Genes (25): ELK4, ADHFE1, RGS14, IRF9, SESTD1, CTBP2, TIPE2, SAMD4A, SLC6A16, FABP5, RNF19B, ZNF467, TMEM116, ZNF83, ANKRD28, GZMB, UNC119, PTGDS, KREMEN2, RGS3, MAP2K6, ATXN3, COL5A2, GALNT7, MSC

Column: pcbi.1010761.s009.xlsx-Endo_GEMs-V318
Genes (26): ZBTB1, MAOB, PLEKHN1, TLE1, ZRSR2, CST6, ZSWIM9, OLFML2A, TCF7L2, SUPT20H, HSPG2, MCM3AP, AKNA, CRABP2, FRMD4A, KLF11, F3, APOLD1, CXCL17, FBN1, INSIG1, FOXN2, IER3, INTS8, KCNMB3, STMN1

Column: pcbi.1010761.s009.xlsx-Endo_GEMs-V319
Genes (25): ZNF304, WHAMM, ZNF468, STK11, HMGCR, C1orf56, PPP2R5A, MMP2, RANBP2, NEK7, TNFAIP3, KIAA1958, TUBA1C, OVOL1, H4C5, CDK11B, DSC3, PODXL, COL6A3, F3, ADGRE2, PABIR2, ARMCX3, EXOG, UPK1B

Column: pcbi.1010761.s009.xlsx-Endo_GEMs-V320
Genes (27): MGST2, GNB5, FBXO42, TSPYL4, GOLGB1, CD40, ATP1B1, PCNX2, ZNF600, STAU2, GLMN, LMCD1, RALGDS, MYLK, ZNF155, MT2A, DIDO1, PHF2, DICER1, HBB, RXRA, CXCR6, PYROXD2, RNF4, PDGFRL, CKLF, EMP2

Column: pcbi.1010761.s009.xlsx-Endo_GEMs-V321
Genes (28): CREBZF, SBNO1, CCDC18, CYSLTR1, H2AC20, LCORL, ASNS, FOXP4, KRT14, USP4, DUSP23, RCAN1, USP35, GRAMD4, MAN1C1, XPO1, BROX, PLA2G7, CCDC9, BEX3, METAP1D, VAV3, SLC38A10, MGP, ZBTB33, DAB2, PGBD4, ZNF251

Column: pcbi.1010761.s009.xlsx-Endo_GEMs-V322
Genes (24): RPRD1A, NDOR1, HSPG2, ERO1B, CTTN, HOXD8, IL1R2, CCDC186, ASAP1, PAQR3, LPAR5, ULK3, ACCS, HERC1, BEX4, PRPF3, PRSS23, CTSK, NUP107, GPX1, CD52, HSPA1A, ASS1, LYSMD3

Column: pcbi.1010761.s009.xlsx-Endo_GEMs-V323
Genes (26): SERPING1, TXN, CPT1A, C2CD5, PCID2, PPP6R1, JCHAIN, RAD51B, LGALS1, SPINK6, XBP1, CEP85L, HCAR3, ZBTB25, ZMYM5, MNMIP1, ANKRD17, NHLRC4, ALPL, CTSD, SLC2A13, MBD3, MPP1, GPRC5A, ITPKB, QTMAN

Column: pcbi.1010761.s009.xlsx-Endo_GEMs-V324
Genes (27): AOPEP, CEP192, ASNS, KRT15, CCNY, ANKRD44, SLX4, KYNU, NKD2, GNG4, CCDC184, DDIT4, FPR1, WARS1, ATF2, IL18R1, FAM111A, PTGES, CALD1, NUMA1, CKAP4, UBXN2B, DSE, SPRR2E, XPC, NECTIN2, PIEZO1

Column: pcbi.1010761.s009.xlsx-Endo_GEMs-V325
Genes (22): CNOT4, SLC16A3, RDH11, RBSN, ACSL6, ID2, FABP5, INHBA, MAP2K4, TMEM106B, ATP2B1, ZKSCAN1, ATF3, SUPT6H, S100A4, TYK2, ATF7IP2, PRR7, POLI, DMTF1, CATSPER1, PTMA

Column: pcbi.1010761.s009.xlsx-Endo_GEMs-V326
Genes (26): YBX3, PALMD, KLF10, RAB1B, UCHL1, MAGEE1, ECE1, PRKCH, ZG16B, FGD3, HK2, PTHLH, JUNB, TULP4, ZSCAN16, IL4R, RAB24, ITGAE, MMP3, CHRNE, BLOC1S6, MAPK8IP3, USF1, MYCT1, NCK2, TRPS1

Column: pcbi.1010761.s009.xlsx-Endo_GEMs-V327
Genes (26): ZXDA, NECTIN2, IPMK, NUP50, PLAG1, ADGRF5, KLHL25, KLK5, SLC30A4, LRRC32, PLXDC2, NDOR1, LMNA, ECHDC2, RYBP, PRDX1, DHX30, ANGPT2, DRC2, OLIG1, ETV2, H4C8, PDLIM4, PODXL, MMRN2, ZAP70

Column: pcbi.1010761.s009.xlsx-Endo_GEMs-V328
Genes (25): COL4A1, PPM1F, CCL21, ASS1, ADCY4, SESN3, CCL19, ZFC3H1, PTPRB, RPAP1, TAF1A, USE1, RTP4, EPAS1, MAN2A2, MAP1B, AXL, NEDD9, ZFHX3, FADS3, ZNF502, SOCS1, RERE, DNAAF1, ZNF830

Column: pcbi.1010761.s009.xlsx-Endo_GEMs-V329
Genes (25): HSPB1, TNS2, MYO15B, ADGRL4, LST1, MICU2, ATF7IP, RB1, TET3, DSP, ST6GALNAC6, UBE2G2, WBP1, ACTB, CXCL9, C10orf95, CST7, TCAP, RHCG, STRN3, UBE2Q1, CRKL, INPP5K, MBD2, ANGPTL2

Column: pcbi.1010761.s009.xlsx-Endo_GEMs-V330
Genes (28): ATP9B, PAEP, CMTM8, ZNF654, KDM1B, CCDC50, ZNF517, A2M, C12orf60, ATP5MGL, FABP3, C1orf174, PPM1L, TRAT1, CPA3, CCNL2, SOCS2, GPAT4, DRC8, LAMA4, SMARCA2, RALGDS, COG8, AOPEP, MYL9, TCP11L2, GARRE1, ZNF829

Column: pcbi.1010761.s009.xlsx-Endo_GEMs-V331
Genes (25): LIMS2, KLF8, DDIT3, AXL, YLPM1, CCDC32, GBP1, CPD, EGFL7, NT5C3A, ARL17B, ZNF638, PLEKHH2, TMLHE, KLF10, TPPP3, FAM111A, KIF20B, ARRDC5, PRKCB, H2BC5, PKIG, ELF3, MAN2C1, H2AC6

Column: pcbi.1010761.s009.xlsx-Endo_GEMs-V332
Genes (27): STK32C, CEACAM5, RBM15, FAM162B, SIN3A, BLTP2, THUMPD1, ABHD2, KLC1, PTER, SLFN13, ITGA10, H2AC8, ZNF26, PEX26, CPM, EMP2, ANKRD36B, ZNF699, NR2F2, MUC4, CTSS, ST3GAL2, KRT8, PMS1, NLRC4, MYL9

Column: pcbi.1010761.s009.xlsx-Endo_GEMs-V333
Genes (26): ENG, APOL1, ZSCAN12, TMEM245, SP3, SRGAP2, KDM1B, FBXO9, LY96, ZNF605, SLC60A2, PGAP3, ACTB, GSTA1, DRAXIN, SLC7A5, B4GALT5, MFAP5, ADAMTS4, PLK2, KIAA0586, PODXL, SPTLC2, ZBTB43, LSM14B, SMARCC2

Column: pcbi.1010761.s009.xlsx-Endo_GEMs-V334
Genes (25): GNG11, FILIP1L, TENT2, CCDC88A, WDR27, SYNPO, SLF2, PLAUR, CXXC5, AZI2, MTUS1, SEMA6A, MAP4K2, MTMR10, CDK5RAP1, CACNA2D4, SYCE1L, CXCL11, ACTN1, GPR65, SLC23A2, RBP7, DNASE1L3, P4HA2, HACD1

Column: pcbi.1010761.s009.xlsx-Endo_GEMs-V335
Genes (28): SPATA13, TULP4, MAGEE1, GPX1, C1S, TGM2, CDKAL1, RECQL, PDS5A, PABPC1L, USP7, KIAA0825, MX1, ACVRL1, MAGT1, ZNF703, OGT, GAB3, EPHA1, BAG5, NPL, CAVIN3, CCDC7, IFIT5, VWA5A, KAT6B, IFI30, MCM3

Column: pcbi.1010761.s009.xlsx-Endo_GEMs-V336
Genes (24): PASK, PRCD, BEX4, DNAAF1, MKI67, CNOT10, CCDC14, ETS2, PHC2, LMTK2, ZNF597, TCTN3, SRGN, TCF7L2, PTPRG, SYNJ2BP, FILIP1L, KLHL24, PCED1B, ITIH5, GPR162, SSBP2, ADTRP, CENPW

Column: pcbi.1010761.s009.xlsx-Endo_GEMs-V337
Genes (27): ACLY, CHD7, ATP13A2, IGLL5, BRPF3, HASPIN, CCL28, EXOC8, RBP1, MPZ, CCDC82, SH3BP2, PLEKHA1, SPOP, XPA, AQP3, FYRD1, GDAP2, DYNLT2, SFXN3, AOC1, TIPE1, ETV7, TOR1AIP1, POGZ, PMEPA1, MAGEH1

Column: pcbi.1010761.s009.xlsx-Endo_GEMs-V338
Genes (29): NPIPA1, WDFY2, GDPD1, CLN8, PDE2A, RENBP, OPRM1, CREBZF, IRAG1, NFIB, CHST2, EMSY, MIS18BP1, PRRX1, LGALS3, DAB2, RESF1, NPC1, MRTFB, SAP25, XIAP, DUSP23, NUPR1, ADARB1, ACOX1, TECPR1, SCX, IGSF22, FAM43A

Column: pcbi.1010761.s009.xlsx-Endo_GEMs-V339
Genes (29): CISH, PMAIP1, FABP4, IFITM10, SRGAP2C, SLC25A26, CDKN2AIP, EDNRB, COG3, ABI3BP, COA6, BRSK1, TOP2B, MGST2, HHEX, TRPS1, KLK6, RNF19B, CCL5, MRPS31, ZDHHC2, SPTLC2, CMTR1, BANK1, CHRNB1, MYADM, CCPG1, FANCB, RPGR

Column: pcbi.1010761.s009.xlsx-Endo_GEMs-V340
Genes (24): TBL1X, MGP, NPC1, PERP, ICA1, CPLX1, GJA4, ZXDC, SBNO1, EPCIP, KRIT1, GLMN, APH1B, SAMD4A, TTC39B, DRAXIN, FNDC3B, ZNF169, P4HA1, GAS1, ID2, CSGALNACT1, FMO5, RARRES2

Column: pcbi.1010761.s009.xlsx-Endo_GEMs-V341
Genes (26): ITGA1, TAF1, RBBP5, TACSTD2, SCGB3A1, SLC25A20, BTN2A1, POLG2, ARL4A, CLN8, KLF7, NNMT, CCN1, CBLL1, CCL4, ZDHHC18, MAP4K4, PTGS2, ZSCAN26, C1orf21, AP2B1, CNOT9, TPM2, SHISA2, PITPNM1, SMG6

Column: pcbi.1010761.s009.xlsx-Endo_GEMs-V342
Genes (26): RAB20, HINFP, CCL8, RGS3, TNFRSF18, MAP3K1, ARHGAP19, ALG13, CD81, HBB, LTB, UBE2G2, TFDP2, IL6ST, MAN2A1, MLKL, DYNC1LI2, ZFAND4, CXCL12, SPATA6, TMEM60, STIM1, STK26, ZNF597, SLC25A44, MTMR9

Column: pcbi.1010761.s009.xlsx-Endo_GEMs-V343
Genes (21): OGFRL1, BNIP3, ZFHX3, ADCY4, WDFY2, MSH3, NBR1, FAM174B, UBR4, MX1, CUL2, LARP4B, RPS29, JAK2, SGSM3, HERC4, GCLM, CTBP1, LMTK1, PYROXD1, ANKRD37

Column: pcbi.1010761.s009.xlsx-Endo_GEMs-V344
Genes (25): ZFP91, RNF146, FABP4, CCL7, RRAGD, MYLK, ZNF554, SMAD1, FNIP2, MAP4K5, CFD, ENO2, HLX, EPB42, CD79B, SLC33A1, CDK6, SPAG9, ADCY4, CPEB4, IGIP, P4HA2, SMIM1, CCL11, SORT1

Column: pcbi.1010761.s009.xlsx-Endo_GEMs-V345
Genes (26): RAB39B, TNFRSF12A, MDM4, SERPINE1, PLAU, CD69, ARL8B, ADAMTS6, S100P, ZMYM3, JAM2, NDRG1, URI1, HACD1, IGSF6, SLC16A13, LGALS7B, MDM2, MYLIP, SWAP70, CTHRC1, CD300C, WDFY1, CES4A, VAV3, KLHL12

Column: pcbi.1010761.s009.xlsx-Endo_GEMs-V346
Genes (26): TIMP2, SSH1, AP3M2, CXCL1, SCGB3A1, AKAP7, TBPL1, RAMP3, IKBKE, FRMD4B, HMGB2, ASRGL1, MGRN1, UAP1, TLNRD1, TIMP1, COL12A1, UCHL1, SELENON, SMAD1, BLTP1, CCL18, BLNK, HOXB2, ESR2, SNRK

Column: pcbi.1010761.s009.xlsx-Endo_GEMs-V347
Genes (26): CDK19, MITF, CCNG2, ZNF407, TTC12, FHL3, ZNF517, NREP, S100A13, RPS6KA5, IRF2BP2, KRIT1, C9orf72, USP18, PRELP, TRIM33, ERRFI1, JAKMIP1, SBNO2, CUL2, THSD1, CFH, DNAJC27, TMOD2, CIMIP2B, GALNT1

Column: pcbi.1010761.s009.xlsx-Endo_GEMs-V348
Genes (24): CKAP2, TGFA, AVL9, XPNPEP3, ITGB6, CCDC146, DIPK2B, CSRP2, NFAT5, MT1F, FAIM2, POLG2, RGS2, APLNR, HMGCS1, SGIP1, ADGRF1, SELENOM, ANGPTL2, ZNF841, APOM, ANKRD36C, SEMA4A, EGR3

Column: pcbi.1010761.s009.xlsx-Endo_GEMs-V349
Genes (27): TGFBR3, PURB, CHSY1, CAPN12, USP22, TCF4, ZNF507, TNFRSF1B, IL13RA2, PIK3AP1, EMILIN1, MYH11, GIMAP5, LTA4H, CD200, MED13L, GIMAP7, INAFM2, PNP, CD300A, RNF157, KLF5, IRAK2, RASSF7, UGCG, PRKCD, EDN1

Column: pcbi.1010761.s009.xlsx-Endo_GEMs-V350
Genes (27): SOCS3, MAST3, COX7A1, GRAP, CENPV, UGGT1, DHX40, NR4A1, CD8A, ADA, SUN1, CALD1, LMOD3, OAF, MAP3K11, LRRC58, ZNF551, SLC51A, TBC1D19, HYAL2, COL5A1, TXNDC11, LIMA1, TUBA1A, ANKRD55, SHC1, ZNF384
